Paper: PMC4895498
Gene lists read by software from the paper's tables and supplementary files (Rummagene). Names were converted to human gene symbols, whatever the organism studied; row order is not kept.

Column: JVIM-29-533.nxml--Gene
Genes (18): ATP5F1B B2M GAPDH GUSB HMBS NLRP3 PLA2R1 PPIA RORC RPL32 SDHA TBP TFF1 TFF3 TLR2 TLR4 TLR5 TLR9
